Paper: PMC12293301
Source: Rummagene, which extracts columns of genes from supplementary tables. Genes are given as human symbols even where the study used another organism, and not in the table's order.

Column: cimb-47-00541.nxml-Table_2-Gene_Name
Genes (20): CHRM2, PPARA, HSD11B1, TRPV1, GABRA1, RXRA, SLC6A3, CNR2, FAAH, SLC6A2, PTGS2, ACHE, PTPN1, CYP19A1, PTGS1, PGR, CHRM3, HMGCR, CHRM1, AR

Column: cimb-47-00541.nxml-Table_3-Target
Genes (10): CHRM3, CHRM1, SLC6A2, PTGS2, PTGS1, PPARA, CHRM2, CNR2, GABRA1, AR

Column: cimb-47-00541.nxml-Table_3-Target_1
Genes (10): HSD11B1, RXRA, TRPV1, PGR, FAAH, HMGCR, SLC6A3, CYP19A1, PTPN1, ACHE
